Paper: PMC4267804
Gene lists read by software from the paper's tables and supplementary files (Rummagene). Names were converted to human gene symbols, whatever the organism studied; row order is not kept.

Column: pone.0114414.s001.xlsx-Sheet1-gene_name
Caption: 21 and days 21 and 25 were divided into up/up, up/down, down/up, and down/down (**S1 Table**)  Transcript changes in day 19, 21, and 25 equine conceptuses. Transcripts on days 19, 21, and 25 are summarized by functional groups and fold-changes.(XLSX)  Click here for additional data file
Genes (78): MATR3, CCNG1, SLC15A2, IVNS1ABP, ATP7B, TM9SF3, HECTD1, FOS, FGB, GOLGA4, DNAJC13, ARHGEF12, PSAP, EIF4G2, SSR1, CLTC, DDX5, LRBA, IRS1, SERPINA3, PTPN13, MYCBP2, KARS1, DDX3X, CSDE1, APOE, ARHGAP5, SGK1, LRP2, COL4A6, DSP, IPO5, RESF1, HNRNPA0, IFI30, COPB2, APOA1, EML4, ATP6V1A, EMB, DST, CTBS, ATP12A, KIF5B, NSD1, HIF1A, COL6A3, AKAP9, BLTP1, MSMO1, UTRN, PAPSS2, ITM2B, KDM5B, BIRC6, UGP2, SF3B1, USP9X, CNOT1, BAAT, EIF3A, GREB1L, EEF2, TGM3, PDIA3, VPS13C, RPL4, SLC36A2, COL4A5, NCOA4, TAX1BP1, CD2AP, DDX17, MACF1, DSG2, GCNT2, TRIP12, CST6
